Source: Rummagene, which extracts columns of genes from supplementary tables. Genes are given as human symbols even where the study used another organism, and not in the table's order.

Genes (6): AKT1, TCF4, APBB2, ARF6, CAMK2D, SIRT1
Column: 12967_2022_Article_3264.nxml--Target
Caption: has been shown that miR-93-5p overexpression in gastric cancer cells upregulates the downstream genes CDX**2**  MiRNAs in cell proliferation, cell cycle, and apoptosisAKTNF-κB; Raf-1Caprin-1RAGEARF6TCF4SOCS6-STAT3CAMK2DAPBB2SIRT1

Paper: PMC8800214
